Paper: PMC9822106 (part 23 of 178)
Source: Rummagene, which extracts columns of genes from supplementary tables. Genes are given as human symbols even where the study used another organism, and not in the table's order.

Column: pcbi.1010761.s009.xlsx-Endo_GEMs-V2446
Genes (22): GPRIN3, PLAU, TRAF1, ZDHHC21, ACTB, ZNF550, UBE2Q1, ENTPD1, EPC2, LYPLAL1, ZNF514, FTH1, WDR82, ETV3, ZNF317, NNT, FST, QRICH1, TBX1, NOL4L, DENND1B, TOGARAM1

Column: pcbi.1010761.s009.xlsx-Endo_GEMs-V2447
Genes (28): POM121C, ITGAE, ULK3, USP32, ATP1B3, MORN3, ZFP90, MALL, MAN1A1, NECTIN2, CENATAC, TMEM106A, SPTY2D1, ARHGEF3, CCDC102B, EML4, SETD2, TMEM87B, TSPAN5, TTC39B, UBR2, UNC13D, KLF16, FBXO3, TBP, PIK3C3, SOX18, SPMIP4

Column: pcbi.1010761.s009.xlsx-Endo_GEMs-V2448
Genes (26): ARSD, DENND4A, YBX3, SEC24B, IER2, RBKS, ASB8, ATP6V1A, TIGD7, P4HA1, SLC25A53, LAMP5, F2R, RAB29, RPRD1B, ERCC5, CKAP4, ST6GALNAC6, NKRF, DGKD, TBC1D25, SS18L1, ARHGEF7, POLRMT, GAN, SLC38A10

Column: pcbi.1010761.s009.xlsx-Endo_GEMs-V2449
Genes (26): TMEM63A, NAAA, CNOT10, POLR2M, FHIP2A, CLK4, SLC24A1, MOB1B, ESAM, RABL2A, NAB1, TDO2, ARSD, MLLT6, RASSF4, HGS, MBOAT7, S100A16, CPT1A, MIA2, SACM1L, CD14, TUBB4B, CTTN, IGFBP4, NPRL2

Column: pcbi.1010761.s009.xlsx-Endo_GEMs-V2450
Genes (27): GSPT2, NUP43, ANKFY1, FAM111A, TRIM25, CAMK2D, VCPKMT, CD81, CXXC5, RGS3, EVI5L, CCPG1, SPRR3, HSPBAP1, APOL1, DNAJC10, PDE6G, CNOT4, RALGAPA2, IL6ST, SLC2A3, SYT15, SOX4, RMND5A, TUBE1, FOXK1, NTNG2

Column: pcbi.1010761.s009.xlsx-Endo_GEMs-V2451
Genes (26): C2CD3, CTSW, ABHD15, GM2A, NEK7, ID3, THSD1, FICD, EZH1, TMEM204, VCAN, LIF, TULP4, EHMT2, ALG6, MATN2, PLAUR, C6orf136, IGF1, ANKAR, COLGALT2, PPP1R3B, PCED1A, PRKCH, PDLIM3, ACTB

Column: pcbi.1010761.s009.xlsx-Endo_GEMs-V2452
Genes (26): INPP5A, CACNA1A, CYBRD1, FAM199X, UBE2G2, TRMT13, EDRF1, CNST, SQLE, MARCKS, TBC1D24, LRRC8D, TRMT2B, RBM10, VWF, DUSP18, LRRC28, WARS1, ITGAE, DYNLL2, IL13RA1, SPOCK2, TBC1D5, PANK4, PNPT1, ENC1

Column: pcbi.1010761.s009.xlsx-Endo_GEMs-V2453
Genes (26): ZNF44, ARIH1, PHTF2, RUBCN, EXOC4, LHFPL6, THAP1, CD93, ZNF529, FBXO44, MAP3K1, HNRNPLL, TFE3, RBM14, ZNF628, GMEB1, FAM110D, ATOSB, KRT8, TMEM65, RBM43, CRY1, RANBP2, NRL, C2orf76, ARL17A

Column: pcbi.1010761.s009.xlsx-Endo_GEMs-V2454
Genes (29): XPC, ZNF780B, MAN2A2, IRAK4, FLT4, RHOB, SNAI2, SYNGR1, RENBP, CASP10, GABPB2, STK32C, TNFRSF18, CHD7, MYSM1, BTN3A3, NOL12, RB1, DENND10, C10orf95, SNX14, FRMD4A, LLGL2, KIAA1328, SVIL, NEIL1, TRAPPC14, RAPGEF1, NFKBIA

Column: pcbi.1010761.s009.xlsx-Endo_GEMs-V2455
Genes (26): TNS2, ITM2C, RAB8B, NEDD1, RAB13, MLH3, NPDC1, GOLGB1, CD55, TNXB, SLC18B1, VWF, HELB, CENATAC, FRYL, COG8, TTC21B, SLC7A6, VCPIP1, ZCCHC7, GABBR1, ID1, LOXL1, APH1B, CTSS, MRPL1

Column: pcbi.1010761.s009.xlsx-Endo_GEMs-V2456
Genes (27): PIAS3, ZNF121, JUP, NCOA1, GPR137B, CCL11, STS, HGSNAT, NFE2L3, EXOC2, H4C3, SPARC, NRDE2, CNOT11, TSLIG2, PGBD2, NOTCH1, CCRL2, FBXO33, EGFL7, GATAD1, CYB561D1, TNRC6C, PRR12, USP18, COG8, RNASEK

Column: pcbi.1010761.s009.xlsx-Endo_GEMs-V2457
Genes (29): ZNF451, RHOJ, ZNF224, OPN3, BHLHE40, FNIP2, CXCL12, POLK, CSF1, SP140L, MTSS1, ITGA2, STRN4, WDR59, LYPLAL1, CNTRL, CAMTA2, DCAF5, PRKAB2, RECQL, LAIR1, CTDP1, NFKBIB, MSL2, GM2A, NBPF9, TP53INP1, ZNF75A, PHC2

Column: pcbi.1010761.s009.xlsx-Endo_GEMs-V2458
Genes (27): NHERF2, MMP19, C1R, FBXW11, SMYD4, FGFR1, MTM1, KBTBD2, SCRN2, GATD3, CDKN2C, DBF4, CPLX1, ZNF493, H4C5, H6PD, AGO3, FCER1A, LFNG, OTUD7B, ZNF585B, TMEM91, MCF2L2, DDHD2, MCTP2, MMP23B, ZBTB4

Column: pcbi.1010761.s009.xlsx-Endo_GEMs-V2459
Genes (27): S100A16, CLN3, CKAP2, PHACTR4, CXCL1, ARHGEF7, RAB31, NID1, DTNBP1, YJU2B, RCOR1, FBXO28, GGT5, GFOD1, LTC4S, NFE2L3, CTHRC1, NOTCH1, OAF, ARHGAP17, ZNF148, SYT15, DCAF16, VAMP4, ADA, TASOR, RAP1GDS1

Column: pcbi.1010761.s009.xlsx-Endo_GEMs-V2460
Genes (27): RGS9, APOBEC3G, CCAR2, NOL4L, PRKD3, C3orf38, NPIPB15, COL4A1, SELENON, RAF1, GNL3L, RAD1, MGLL, SAP30, ZC3H8, VWA1, ERN1, PLAGL1, ATG2B, HIP1R, USP53, ALPK1, PALMD, BMPR2, CHUK, ZBTB38, CDADC1

Column: pcbi.1010761.s009.xlsx-Endo_GEMs-V2461
Genes (27): PPP6R1, MARCKSL1, HOXD8, ZNF524, SAMTOR, SYNE2, BRAF, ING3, ING5, NNMT, CCNT1, IGHMBP2, RTP4, SLAMF7, CNKSR3, IRF9, CPSF2, PLPPR2, CENPT, FLVCR2, USP19, ARAP2, ZNF200, CRYZL1, PSME4, ITM2A, CHIC1

Column: pcbi.1010761.s009.xlsx-Endo_GEMs-V2462
Genes (26): GDF11, RNASE1, TNK2, POU5F2, CENPL, SLC25A42, ARHGAP26, ZNF586, SERPINI1, GMPR, SPIN2B, PPP4R3B, TNFRSF11B, FANCA, ASB2, ANKRA2, BEX2, LTO1, SPEN, ATP11B, UPK1B, PILRB, FOXJ2, DPY19L3, KICS2, MT1X

Column: pcbi.1010761.s009.xlsx-Endo_GEMs-V2463
Genes (25): XPO4, KDM4B, GAS1, ADCY4, ZNF394, ADGRL4, TRAPPC9, KIFC2, STK32C, LAYN, ZCCHC18, APOL2, AKTIP, CEP135, TAF13, TRMO, RALGAPA2, ADPRH, COP1, MAML1, GPX3, TMEM140, GAK, A2M, GTF2IRD2

Column: pcbi.1010761.s009.xlsx-Endo_GEMs-V2464
Genes (28): H2AC6, SLC38A7, ID1, IPMK, ELAPOR1, RIF1, SPATA2L, MMP9, CORO1C, SGK1, KDM5C, FAM219B, FKBP15, ABHD18, EEF1G, ADAM15, BICRAL, ABCG1, DCAF16, POLG2, SIPA1L3, NMT2, ATP6V1E2, CAVIN3, SRGAP2B, USP21, WHAMM, GATD3

Column: pcbi.1010761.s009.xlsx-Endo_GEMs-V2465
Genes (25): APC, ZNF573, KLF10, PLEKHM1, NKAPD1, MFAP2, SIPA1L3, VPS8, FBRSL1, GOLGB1, USF3, ZNF439, CDC42EP4, CEP192, SQLE, ACSL4, ZNF587, RBM26, ID1, ZNF7, S100A16, ATP10D, KIAA0930, UQCC5, XRRA1

Column: pcbi.1010761.s009.xlsx-Endo_GEMs-V2466
Genes (28): GALK2, PCDH1, COL4A1, DST, AP5M1, SMPDL3A, GON4L, ZNF263, AP4B1, IL36G, RELN, IRF7, TXN, MTM1, TRIM59, TPCN2, SLC36A4, PRKAA1, PDE4DIP, PLEKHO2, ATG16L2, PLEKHG2, IL1R1, LMNA, SOCS5, BIRC5, COL5A2, GALT

Column: pcbi.1010761.s009.xlsx-Endo_GEMs-V2467
Genes (27): MALL, TUBGCP2, TRABD2A, ARL4A, LY6D, MAN2A1, SP1, GGA3, FYCO1, SLC51A, ZNF821, CWC22, FOXJ3, FSTL1, NEDD9, ADGRL4, DLL4, MICB, EHBP1L1, AHI1, USP18, BCAS3, MTUS1, THRA, SPATA6, LTB4R, CXCL2

Column: pcbi.1010761.s009.xlsx-Endo_GEMs-V2468
Genes (29): PPP1R21, HMG20A, DIS3L2, PYGO2, BCLAF3, TMEM161B, TBC1D5, SERINC5, SLC18B1, APH1B, PRR14, RFX2, PLXND1, MKNK1, PIEZO1, NAA40, TRAPPC14, CSGALNACT2, EXOC6, CENATAC, USP49, CCNT1, AGO1, BRICD5, HDDC3, PLCG2, PTBP2, FOSL2, GBP3

Column: pcbi.1010761.s009.xlsx-Endo_GEMs-V2469
Genes (24): PFKFB4, ZNF251, CCNK, GPAT4, HERC3, PREPL, MADD, CHERP, MMS22L, TMEM45A, YLPM1, RHOBTB3, SUCO, TET3, CEMIP2, HTRA1, CREBZF, C9orf72, THAP2, NSMAF, H4C8, ATG7, SLC37A3, GIMAP5

Column: pcbi.1010761.s009.xlsx-Endo_GEMs-V2470
Genes (28): PCNX4, SLK, PLXNB2, PRKAG2, MXD1, NFIL3, RBM26, TSLIG3B, RRAS2, FBXW11, SIDT1, ACP5, UMAD1, SUPV3L1, PI16, ACAP3, PUM1, COQ7, DICER1, AP5B1, ATP1B3, FRAT1, ARHGAP25, CHN2, RUFY2, UXS1, C1orf56, B3GALT4

Column: pcbi.1010761.s009.xlsx-Endo_GEMs-V2471
Genes (26): JADE2, ANKRD37, ZNF143, FURIN, HELZ2, SOBP, DLG4, SMIM8, CRIP2, PHF8, ZNF583, ITPK1, SGMS2, ASB2, SETBP1, PDPR, UBQLN2, ENDOV, CAMK2G, MDM4, AGAP9, CUL4A, MTHFR, TMEM120B, TYK2, E2F3

Column: pcbi.1010761.s009.xlsx-Endo_GEMs-V2472
Genes (26): ZNF738, ZNF318, RSKR, RFX2, ZNF148, ARHGAP12, KLHDC1, NOL10, EXOC2, ELK3, GMCL1, KIAA0232, SETD2, ZNF320, ZNF836, H3C10, BDP1, CCDC180, KIF21A, PDLIM3, CHIC1, RUBCN, PELI1, PDS5B, FBN1, CASP2

Column: pcbi.1010761.s009.xlsx-Endo_GEMs-V2473
Genes (27): SENP7, SKIC2, GCNT2, APOBEC3F, TMEM127, ZBTB38, MALL, TUBA1A, CSGALNACT2, KDR, ELMOD3, EPS15L1, MEX3C, TBC1D14, POLL, ZNF561, GXYLT1, SELENON, SPHK2, FUT4, TAF3, PIK3C2A, CHD3, GSK3B, PITPNM1, RBM27, TSHZ2

Column: pcbi.1010761.s009.xlsx-Endo_GEMs-V2474
Genes (28): ZNF544, STRN3, FNDC1, FBLN7, RFX7, NT5C2, STX16, MCM3, KLHDC4, QRICH1, TNFRSF25, RBM48, RRAGB, PPIC, DUSP28, SYCE1L, SLC24A1, METTL18, SFRP2, ADAMTS10, ATF1, SPIN2B, THAP7, PDIK1L, JADE1, S100A13, GBP1, ZNF440

Column: pcbi.1010761.s009.xlsx-Endo_GEMs-V2475
Genes (27): ITFG2, ZNF644, CXADR, CABIN1, TRIM39, CHST13, ANGEL2, PIBF1, CHN1, SPRR1B, LRRC28, METTL4, NRF1, ZBED2, SNAP47, BACH2, SEMA3C, RPTOR, ADM, AMDHD2, KMT5B, GATA2, AP2B1, U2AF1L4, LRBA, H2BC21, KRI1

Column: pcbi.1010761.s009.xlsx-Endo_GEMs-V2476
Genes (28): GAK, ARHGEF26, PPP2R5E, DAPK1, PER1, WASHC1, AP2B1, RIMKLB, RAD51D, CHD3, ZNF84, BNIP3L, SELP, SLC2A6, ZNF526, HYAL2, EMP1, ZNF432, SLC45A3, SPATA6, KPNA5, COL4A2, ZSCAN26, NUPR1, SOS1, NRF1, VPS13C, ZDHHC6

Column: pcbi.1010761.s009.xlsx-Endo_GEMs-V2477
Genes (25): FRMD4B, NIN, ASB1, SPRR1B, HSPBAP1, NNMT, EDRF1, STK38L, ITPRIP, LDLRAP1, EPS8L1, AFTPH, PRSS27, RRAGB, RNF214, UBXN2A, DENND2C, PLEKHM1, ITGAM, SPINT2, RSAD1, SKIC2, MED23, RGPD5, MTREX

Column: pcbi.1010761.s009.xlsx-Endo_GEMs-V2478
Genes (24): PPP1R14B, STAM2, PIAS3, CCDC97, PI4KA, LIG4, TAGLN, RALGAPB, GGT5, PRPS1, MTRFR, GPCPD1, S100A2, RAD9A, RRAGB, IER3, SNX29, SUSD6, MGST2, TYMS, MEF2D, TENT2, CREM, CBX7

Column: pcbi.1010761.s009.xlsx-Endo_GEMs-V2479
Genes (27): RALGAPB, ZNF248, RANBP2, BMP2K, MT1X, ALG13, S100A11, LIMA1, LTF, ICA1L, IGFBP4, TFEB, KCNQ1, USP22, CHD8, AKAP11, LRRC37A2, SNX10, PIGM, STAT2, TTC33, OXSR1, CBR4, ELK4, P4HA2, ZNF548, SLCO3A1

Column: pcbi.1010761.s009.xlsx-Endo_GEMs-V2480
Genes (27): FAM43A, STAM2, TRAF3, HOXB3, CHRNE, TCFL5, THAP12, STARD3, RAB3GAP2, CDK6, SPARC, PHAF1, FSTL1, BAZ2B, ARHGEF3, KRT6C, FEM1B, SEPSECS, VPS45, VILL, IRAK4, NUDT16, SDE2, ZNF354B, RGS5, TUBD1, AGTPBP1

Column: pcbi.1010761.s009.xlsx-Endo_GEMs-V2481
Genes (24): PRMT9, MIS18BP1, EGR1, AP4E1, SIRPA, TRPM7, ARMCX3, SGMS2, EHMT2, CPLX1, MTERF1, SCLT1, CAMK2D, CALD1, ZNF770, FBXO48, ABCC10, LSR, NPEPL1, HELB, UVRAG, RAB11FIP2, TMEM33, CCDC186

Column: pcbi.1010761.s009.xlsx-Endo_GEMs-V2482
Genes (27): STARD4, NFAT5, PYROXD2, CTSL, SEL1L, MSL1, EML4, AKNA, HPS1, TESC, CAMTA2, RAB9A, ZNF236, IFFO1, TIE1, MPZL2, ABR, IRF2BPL, ZBTB33, ETNK1, MASP1, KLHL28, TMEM140, LAMB2, GRB10, MED15, KIF1B

Column: pcbi.1010761.s009.xlsx-Endo_GEMs-V2483
Genes (25): TMEM260, TBK1, TAS2R4, ATF2, SLC25A40, PARP10, KAT8, EPC2, MDFIC, CXXC1, FBXO34, ZNF169, CLEC2D, SMG5, ENGASE, E2F3, CIC, CYB561D2, BNC2, CD302, MTMR9, FBXW8, CEP126, COG8, CHD1L

Column: pcbi.1010761.s009.xlsx-Endo_GEMs-V2484
Genes (27): ALKBH6, SGSM3, PLEKHH2, FKBP4, CXCL10, SEC24A, CD200, ASS1, SLC35E2B, PPIP5K2, TIA1, ZNF354B, NNMT, LRRC58, SHROOM1, KIAA0040, CHERP, DDHD2, MICAL1, GIPR, IKBKE, FEM1B, DEPP1, SCAMP4, CCDC136, SNCA, IRF8

Column: pcbi.1010761.s009.xlsx-Endo_GEMs-V2485
Genes (26): FILIP1, IL1R2, TMEM204, ENPEP, SPG11, MDM2, DAB2, ULK1, EEF1G, MGST2, DENND4A, LYST, ARHGEF9, STAT5A, RBM43, ACTB, TMEM91, ARRDC2, RNF38, VIRMA, TGFBI, AXL, ZNF302, NFKB1, MORC3, NPRL2

Column: pcbi.1010761.s009.xlsx-Endo_GEMs-V2486
Genes (28): WWP2, GPANK1, POMT1, RAD9A, VPS53, CUL4B, PDE2A, XPC, KLF7, ARMC7, POC5, MPPE1, FRMD8, BMI1, TNC, MAN1A1, LRRC14, ANKRD13A, KANSL3, IGFBP4, PTCH1, IGFBP7, AFTPH, ATAD2B, KRI1, RALGAPB, RABGEF1, BAHD1

Column: pcbi.1010761.s009.xlsx-Endo_GEMs-V2487
Genes (26): UBE2S, PCNX4, IRF9, DDX60L, UBR3, ZC3H4, MAP3K1, SLC26A11, CCDC88A, GIMAP5, S1PR1, C18orf32, GCC1, GABPB2, PRKRIP1, GAPDH, FANK1, GPCPD1, OSBPL10, RND1, KHDC4, LARP4B, ZNF350, PTN, TCOF1, PHLDB3

Column: pcbi.1010761.s009.xlsx-Endo_GEMs-V2488
Genes (27): GPAT4, ZAP70, MAVS, ARL8A, ADAM15, IQSEC1, HCFC2, NVL, RBBP5, MON2, CDK12, RECK, SHLD2, SETD2, ZNF564, FAM184A, PRR14, TNC, SUCO, MALT1, ITFG1, DEPDC5, EPG5, B3GNT5, SERPINH1, LIM2, TNFSF10

Column: pcbi.1010761.s009.xlsx-Endo_GEMs-V2489
Genes (25): IDE, NEK9, ZNF761, TNFRSF4, VPS39, XRCC4, ZNF275, NEK7, KIF13A, SMNDC1, NAAA, DCTN4, YBX3, PTPRE, LPCAT1, VPS33B, COL4A1, IRGQ, REXO1, BACH2, RCN3, SUMO4, SERF1A, VPS8, GMEB1

Column: pcbi.1010761.s009.xlsx-Endo_GEMs-V2490
Genes (27): SLC4A7, NSUN6, ZNF274, CXCL2, GABBR1, VPS26B, PGGT1B, BHLHE40, PASK, LMOD3, TOP3B, CCL21, TRAPPC11, FBXL5, SORD, SYNM, USP32, PRR14L, AGFG2, TMEM144, ZNF362, LGALS1, PHACTR1, MAPK8IP3, MACIR, YJU2B, TRIP12

Column: pcbi.1010761.s009.xlsx-Endo_GEMs-V2491
Genes (27): ITFG2, BAG5, AGGF1, SPEN, GAB1, FHOD1, PAQR7, H1-4, TAS2R14, DPF2, CWF19L2, CEBPD, LRRC75A, XKR8, MAP3K7, NFX1, IFI27, CPNE2, UTY, BLTP1, TADA2B, PPP2R5E, SETD7, ACSS1, C3orf62, ATP11A, JAG1

Column: pcbi.1010761.s009.xlsx-Endo_GEMs-V2492
Genes (26): ZFHX3, SNAPC1, IFIT5, FICD, VPS45, COL9A3, RNGTT, NVL, UHRF2, TMEM60, HOPX, GTF3C1, TENT5C, PDPR, BORCS5, APC, GRHL1, PUS7L, DCTN4, ATP10A, KANSL1, SH3BGRL2, PGGT1B, C12orf76, PRR4, HUWE1

Column: pcbi.1010761.s009.xlsx-Endo_GEMs-V2493
Genes (26): TAF13, ARAP3, XKR8, VPS13B, MRPL38, ATP2B4, TCEAL9, LRFN1, CPLX1, DDX51, EEF1G, PDE4DIP, PRMT9, ZBTB40, F8, LIPA, ZNF419, TMEM168, RPP21, S100A2, MPP1, MAP3K1, NT5C2, SLC51A, ARL8B, SSBP3

Column: pcbi.1010761.s009.xlsx-Endo_GEMs-V2494
Genes (24): ZNF134, CALML5, SERPINB9, KDM2B, LAMB2, OPN3, BEST1, PECAM1, KAT2B, STRIP1, DICER1, HBEGF, SAMD9L, RAB3GAP2, CYP27A1, DDI2, RASSF2, ASAP1, SNCG, HHEX, APAF1, MYCT1, FN1, PECR

Column: pcbi.1010761.s009.xlsx-Endo_GEMs-V2495
Genes (24): SFRP2, GCLM, CENPW, KPNA5, MNT, HDAC7, GALNT11, ADGRG1, BCL3, PURA, CCDC30, MCOLN1, IER5L, AP5M1, MSH3, RECQL, RFFL, YOD1, CABLES2, HNRNPUL2, PPP3CB, BRICD5, PGAP3, CSTF2T

Column: pcbi.1010761.s009.xlsx-Endo_GEMs-V2496
Genes (27): CC2D1A, PURA, YY2, DIPK2B, SLC30A4, BBIP1, SPRR2F, VMO1, CYB561D2, CCDC57, LRG1, NPIPB4, CDCA7, LGALS3, ZNF692, TNS2, SBSN, SELP, CRTC2, PPP1R12C, FKBP15, LYRM1, STN1, USP36, ZNF786, KIF22, FBXO11

Column: pcbi.1010761.s009.xlsx-Endo_GEMs-V2497
Genes (27): CBLL1, CCND1, MAP3K7, ID4, CEP170, JAG2, ANGEL2, RARA, PIK3CB, UCN, ZNF282, HIPK1, RBSN, PIKFYVE, CSGALNACT1, TTYH3, TOX2, LRIG1, SLC43A2, PLXDC2, ICAM1, PCGF3, MRE11, GTF2IRD2B, RNF214, PBX2, ZNF557

Column: pcbi.1010761.s009.xlsx-Endo_GEMs-V2498
Genes (28): EXOC1, PITPNM2, PTPN12, NPEPL1, HIP1, XBP1, DOP1A, EGR3, UIMC1, CEP162, CACUL1, PRMT9, TDRD3, NSMAF, PAN3, ZNF8, PRICKLE4, TNFRSF4, PIGG, NEK7, RAB33B, PRSS8, ERRFI1, MAP4K5, RPRD2, ARFGEF1, DNAAF2, S100A13

Column: pcbi.1010761.s009.xlsx-Endo_GEMs-V2499
Genes (29): ADGRL4, POLR3E, LATS1, APOBEC3C, VNN2, FOXP4, TMTC2, GEMIN7, PRKACA, EZH1, COL17A1, ST6GALNAC6, EBLN2, FABP5, TMEM267, KDM7A, MICAL1, HELB, TDRD9, ATP2B4, SS18L1, INO80B, DENND4A, OTUD7B, ANKRD42, MAST4, TCN2, ABCC1, GZMA

Column: pcbi.1010761.s009.xlsx-Endo_GEMs-V2500
Genes (25): PER1, CSKMT, SLC26A11, TUBA1B, CUL3, FCHSD2, SACM1L, TUBB6, LATS1, RBM10, CHMP6, RNF169, C2orf69, CDK10, FAAP100, ZNF257, SPEN, EPS8L1, NCKAP5L, ARHGAP27, KIAA0930, PRKCH, LIMA1, MYO15B, PARP12

Column: pcbi.1010761.s009.xlsx-Endo_GEMs-V2501
Genes (24): PSPC1, DRC8, CTSL, UVRAG, SEC24D, ZNG1E, STAM2, AGMAT, ZNF318, CPAMD8, RRAS2, DTX3L, RNGTT, NHLRC4, IGIP, MGP, HECA, REV3L, BRAF, TDP1, H2AX, MAPKAPK2, TMEM80, DHX38

Column: pcbi.1010761.s009.xlsx-Endo_GEMs-V2502
Genes (27): KLHL36, TUBD1, WWTR1, TPCN2, MFGE8, TRAF3, ZNF169, WDR48, FOLR3, TP53INP2, WRN, EXOC3, USP22, MTG1, STAT5B, CNOT6, LRRC8D, PIBF1, PPM1F, SLC25A37, FYRD1, TUG1, ATR, EXOC6, ZFAT, PPP1R14B, IRS2

Column: pcbi.1010761.s009.xlsx-Endo_GEMs-V2503
Genes (27): FAM228B, C1QA, ZNF256, PTAFR, TRIM33, TRPS1, POC1B, C1orf21, TSLIG3B, KIAA1143, ENDOV, ZBTB39, SPTY2D1, IGF2, HAGHL, HMGB2, ZNF682, NRP2, MMP3, RNF44, CACNB1, GALNT7, KCTD21, RPA4, CLCN7, NECAP1, SLC6A6

Column: pcbi.1010761.s009.xlsx-Endo_GEMs-V2504
Genes (28): CEACAM1, ARSD, PREPL, RAD17, CSAD, NDST2, BACH2, PRRC2A, PIK3CA, NFKB1, BICRAL, FAM25A, SGIP1, ZNF382, ZNF780A, NAPB, CNOT10, TMEM135, CH25H, GK5, FHIP2B, RABGAP1, DCAF1, SLC2A3, MAP1LC3A, NAMPT, MAFF, TDRD7

Column: pcbi.1010761.s009.xlsx-Endo_GEMs-V2505
Genes (29): ADAMTS9, C2CD2L, TEP1, LTN1, ZNF7, PDE4D, KRT17, PACSIN1, MIA3, DGCR2, SLC6A6, SPTY2D1, HSPG2, HAGHL, NID1, CPEB4, JADE1, STXBP5, SLC2A11, TRMT13, UBE2V1, GCH1, GOLPH3, AP5M1, ZNF225, SLC35A1, INTS3, ZNF808, ITFG1

Column: pcbi.1010761.s009.xlsx-Endo_GEMs-V2506
Genes (26): GK5, MIS18BP1, TLR4, EHMT2, ZNF879, JAZF1, THBS1, SETD1B, FN1, ZNF480, DCTN4, CPSF2, HIF1AN, NR3C1, WASHC4, SLC10A7, TAOK2, LCAT, TMEM255B, STAB1, FYRD1, CNOT11, ZNF445, ZNF12, CAPRIN2, LIX1L

Column: pcbi.1010761.s009.xlsx-Endo_GEMs-V2507
Genes (24): PLXND1, BTG1, DYRK2, STAT5B, SCAF4, SPRTN, SOCS7, ICA1L, MYO5A, TMEM170A, CD34, TCP11L2, SPATA20, UBA1, ERO1A, NXF1, TRAPPC2, LDLRAP1, TAFA2, CNOT6, ZSCAN5A, TRPM7, GPR160, WAPL

Column: pcbi.1010761.s009.xlsx-Endo_GEMs-V2508
Genes (24): TMEM168, IDE, CRCP, KDM3B, SEC24B, SWSAP1, ULK3, LDLR, ZNF169, ZNF669, SYNJ2BP, NABP1, SERPINB9, POLR2A, ARHGAP29, SH3TC1, AMDHD2, ZSCAN5A, SGSH, KMT2B, GKAP1, CHMP6, DENND2D, PROSER1

Column: pcbi.1010761.s009.xlsx-Endo_GEMs-V2509
Genes (28): CPNE7, LGALS1, SGF29, ADAMTS6, RPS6KB1, CEBPB, RPTOR, POMT1, PGBD4, HGS, CHORDC1, CAPN10, RIN2, RAB5B, ZNF747, SLC23A2, ADM5, C1orf162, EXOC6, DPP8, TRMT6, WDFY2, AGO2, DOT1L, CKAP4, BRF1, PHKA2, MAPK11

Column: pcbi.1010761.s009.xlsx-Endo_GEMs-V2510
Genes (27): GRK5, PASK, STIM2, RREB1, NPIPB15, SOX4, HPS1, KLHDC1, TMEM255B, PARP10, AARSD1, SLC36A4, SLC25A26, FAM193A, HMBOX1, LAPTM4A, TOB1, STS, TNNT1, FAM8A1, SNX29, TRRAP, GGA3, DYSF, ATMIN, AQP1, RAMP3

Column: pcbi.1010761.s009.xlsx-Endo_GEMs-V2511
Genes (26): FCRLB, MDC1, C20orf204, LTO1, SELENOO, BLVRB, MGA, ALG6, RBM15, CD38, TTLL4, MTO1, SLMAP, LRRC69, CSTF2T, PACS1, ANKH, TEP1, FBXW7, SLC20A1, CTDSPL2, ZBTB24, PIK3C2B, CDK10, STARD4, KLHDC10

Column: pcbi.1010761.s009.xlsx-Endo_GEMs-V2512
Genes (27): FAM219B, MIIP, SYNC, FMR1, ZNF766, TMTC2, TLR1, PUS10, SLC38A12, HSPA1A, PSAP, LAG3, GMCL1, PDE9A, AQR, MDC1, CCN1, SBNO1, SNAP47, SLFN12, POSTN, ABHD2, H2AZ1, IGF2, VPS8, SYCE1L, HSPB1

Column: pcbi.1010761.s009.xlsx-Endo_GEMs-V2513
Genes (27): ANKRD17, CIC, DHX40, UGCG, GDF11, AMPD2, BORCS5, PURA, BMI1, ACAA2, MED14, XPNPEP3, TCEANC, ZNF26, FAM117B, ERO1A, LRIG2, TRIM41, ZNF707, LRRC14, ZZEF1, FRMD4A, RAB1B, NOTCH1, SLC27A3, GAPVD1, TAF3

Column: pcbi.1010761.s009.xlsx-Endo_GEMs-V2514
Genes (27): COL15A1, CNPPD1, MX2, HECA, FNDC3B, BCL2L1, ZNF33A, NR2C1, GTF2H2, KRT18, ZNF398, DHX8, BORCS6, ZBTB39, PRCP, CCL2, TBPL1, ETNK1, ZNF671, XPO4, SLC49A3, PDPR, ZNF880, IL17RA, ZBTB10, SLC25A38, SEC23IP

Column: pcbi.1010761.s009.xlsx-Endo_GEMs-V2515
Genes (27): ETV7, RANBP9, MEX3C, CCL4, NAMPT, TSLIG3C, AP5B1, FBXW11, ZNF566, MBOAT7, SYT11, POLR3E, EMILIN2, CCNT1, ESCO1, ABCC1, GFOD1, RIC8B, ADGRF5, ZNF736, TTC33, ZCCHC8, EMP1, FLVCR2, ARNT, CUL5, ARID4A

Column: pcbi.1010761.s009.xlsx-Endo_GEMs-V2516
Genes (26): EML2, GTPBP10, WDR26, ZNF800, ADGRG1, ZC3H4, KIF2A, STX3, EXOSC6, APPL1, MAML1, CCDC159, NOMO1, TXNIP, PRDX1, ASCC3, CDKN2D, HOXB3, INPP4B, ZCCHC7, ZMYM3, SLC24A1, TMEM273, SDE2, SLC2A11, RNF220

Column: pcbi.1010761.s009.xlsx-Endo_GEMs-V2517
Genes (27): RASSF7, TSPAN5, IER5, BLVRB, UBA1, F8A1, SLC26A2, OGT, ZNF91, CWF19L2, ZNF136, TDO2, TLE3, NCBP3, VWA5A, RRAS2, CYB5R5, DDHD1, FADS3, NIPAL3, TMEM255B, TNRC6A, PPP1R3B, BEX3, SNAI1, SNAPC4, LRRC58

Column: pcbi.1010761.s009.xlsx-Endo_GEMs-V2518
Genes (28): ARRB1, CNEP1R1, MNT, EDNRB, RRN3, AP3S2, PFKFB3, R3HDM2, CSF3, KAT8, CCDC159, CEP290, MMP14, PCED1B, WNT5A, GOLGA4, STXBP6, THAP12, UHRF2, LYRM7, INPPL1, ARID1B, CAV1, AMMECR1, ICE2, ATF1, TOPORS, TRAF1

Column: pcbi.1010761.s009.xlsx-Endo_GEMs-V2519
Genes (25): PID1, TUBGCP4, ZHX2, NAALADL1, AGA, ACAD8, IST1, ZNF557, FAM110A, POLR2A, CCN1, ARHGEF2, ZNF808, C11orf96, PPP4R3B, GALC, SOCS1, TCEAL9, SAMD4B, GNS, FAAP100, FBXO3, PPFIA1, IL11RA, PCNX4

Column: pcbi.1010761.s009.xlsx-Endo_GEMs-V2520
Genes (24): NRAS, RBSN, C12orf75, THAP5, CEP290, PKIG, EP400, ZNF597, ZNF680, RAB8B, VPS45, GTF2IRD2B, PDE2A, PBXIP1, C10orf95, MARF1, PRKD3, ULK1, SPATA20, RSKR, APOBEC3C, ESCO1, SAMD4B, PRPF39

Column: pcbi.1010761.s009.xlsx-Endo_GEMs-V2521
Genes (27): TRIM52, DCAF15, GNB5, VPS36, SSH1, S1PR1, METTL4, LRRC37B, SLCO3A1, NCK2, CCNL2, PRR14, ID2, PTGS2, GABPA, BST1, ANKS3, LIPE, TPCN1, CAV1, NLRC5, PIDD1, FKBP15, TSPAN2, PRR12, SLC43A2, PDGFD

Column: pcbi.1010761.s009.xlsx-Endo_GEMs-V2522
Genes (26): RAB33B, GCH1, FNIP2, NR2C2, MINDY1, MAP1B, TULP4, MPPE1, ZNF830, SLC30A1, PRMT7, HTT, ZNF677, ASRGL1, SELENON, CCNK, CCN2, CSF1R, SF3B3, POLL, C15orf40, SGK1, DBF4, SCPEP1, TRIM14, PSMA6

Column: pcbi.1010761.s009.xlsx-Endo_GEMs-V2523
Genes (27): ZNF230, RABGEF1, LPIN2, TMEM120A, ADAMTS10, SHISA2, FKBP4, TUBB2B, TASOR2, DPF2, BACE2, NOL12, ERCC6L2, AGTPBP1, SAMD10, KCTD2, DENND6A, ARIH2, MED1, GGA3, CRTC1, ITGAE, TARS3, DENND3, ACSL1, PLEKHG3, EDNRB

Column: pcbi.1010761.s009.xlsx-Endo_GEMs-V2524
Genes (22): ANKH, CDK19, CXCL12, VPS37B, ANKRD52, PBRM1, RAB33A, TAF1, KIAA2013, GRN, HIPK2, SUSD1, VWA1, SELENOM, ANKRD28, GCHFR, CEP126, TOR1AIP1, SUZ12, ZNF227, MMP9, APOC1

Column: pcbi.1010761.s009.xlsx-Endo_GEMs-V2525
Genes (27): ATG7, AKAP17A, SLC23A2, SLF1, ZNF800, ZNF451, GPAT4, PBX3, NEK5, IRAK1, STAT5B, ZSCAN16, ELMOD3, FOXO3, IGFBP3, ASAH1, NAPEPLD, CASS4, RIGI, SLC39A10, SPRR1B, AP4E1, RHOB, NR2C2, BTBD9, TENT4B, PRKACA

Column: pcbi.1010761.s009.xlsx-Endo_GEMs-V2526
Genes (25): RAB33A, SIN3B, ZNF362, PDIK1L, DRAXIN, MIGA1, GBP5, FGFBP3, ZBTB20, DDX39B, KMT2C, APOL1, TRAF3, NAGA, DENND5A, FAM110A, PMCH, IL6, CHN1, PHKG1, TRUB1, MLLT10, EMILIN2, PKN2, POGK

Column: pcbi.1010761.s009.xlsx-Endo_GEMs-V2527
Genes (27): MTMR10, FBXO33, MIGA1, DGLUCY, KMT2B, WDR7, SEMA6B, ARRDC3, PNOC, CTTN, HMG20A, CRCP, NOL10, SLC39A10, PIDD1, CRADD, WDTC1, SYS1, RGS3, ANKHD1, ZFYVE16, HPS4, CDKN3, PIKFYVE, DIDO1, STRADB, MR1

Column: pcbi.1010761.s009.xlsx-Endo_GEMs-V2528
Genes (28): TAOK2, ZNF277, KANK3, ATM, TP53INP1, LRG1, ABCB7, CEACAM1, ASXL1, ZNF790, EAF2, BOD1L1, PANK4, SENP7, RAB4B, HERC6, AGK, USP32, MLH3, IFNG, ZNF394, COLEC12, RRAS2, PLK2, ZNF121, H1-2, KIF13B, CSRP2

Column: pcbi.1010761.s009.xlsx-Endo_GEMs-V2529
Genes (28): IRGQ, COL4A2, PRCD, ZSCAN5A, GTF2H2C, SHISA2, EZH1, ATAD2, OCLN, H2AC6, SULF1, ZNF682, HUWE1, TGFBRAP1, BEND7, HIPK2, TCF4, TMEM245, ZNF467, MAP3K7, CIPC, FEM1B, PALM, XBP1, OSGIN2, ESF1, HOOK3, USP22

Column: pcbi.1010761.s009.xlsx-Endo_GEMs-V2530
Genes (27): FAM53B, GALNT10, PHC1, GOLPH3, ZNF692, ZNF688, MAN2B2, CCDC88A, MLKL, WDR54, ZBTB24, VHL, CXCL3, GNG4, ARHGEF40, ZNF280D, H1-4, KIF13A, DAPK1, IGFBP6, TBC1D14, RECK, HAGHL, ARRB1, APAF1, MAST4, MTMR1

Column: pcbi.1010761.s009.xlsx-Endo_GEMs-V2531
Genes (25): LINS1, CSF3, CYB5R5, SAMD9L, SORT1, CCDC9, ZFR, ZFX, MANBA, WWP2, TMED5, TMEM209, ZNF677, NBPF14, MEMO1, CTBP1, TNFRSF18, IPO8, NOL12, RAB5B, TYMP, TOR1AIP1, SERINC5, TMEM181, GABARAP

Column: pcbi.1010761.s009.xlsx-Endo_GEMs-V2532
Genes (28): RAB5B, DGKA, ID3, PTPN12, RORA, RFX2, ATF2, ZXDC, MIS18BP1, ZNF354B, SGMS1, DICER1, WDFY1, TYK2, CNTRL, PPP1R14B, GPR68, GIMAP8, PDPK1, PDS5B, UBXN2B, MT1M, AGO1, FSD1, DAGLB, CD34, CRIP2, GPR146

Column: pcbi.1010761.s009.xlsx-Endo_GEMs-V2533
Genes (27): MICB, LAMA3, DDX51, ARMC5, ZNF124, BTAF1, NSUN3, IVNS1ABP, RARRES1, DOP1A, SRBD1, ZNG1B, NPIPB4, CREB3L2, BEX5, METTL17, HIPK3, TRIM21, FRMD4B, PPFIBP1, MTMR4, GDPD5, ADARB1, C3orf38, RSAD1, AKAP8, RNF170

Column: pcbi.1010761.s009.xlsx-Endo_GEMs-V2534
Genes (26): PALMD, BEND7, TMEM127, UFL1, STXBP3, NR3C1, FLVCR2, DENND11, ST3GAL2, CD40, SLC49A3, KIF13A, APBA2, ABR, CAV2, TNRC6A, CTDSPL2, ALPK1, USP9X, LHPP, COL5A2, ITGA1, ZDHHC2, RFX5, CKAP4, LRRC8B

Column: pcbi.1010761.s009.xlsx-Endo_GEMs-V2535
Genes (27): MRI1, YTHDF3, ZNF107, APOBEC3C, SPIN2B, COL4A1, TSPYL4, GATA2, NFKB1, RCAN1, PAFAH2, CALD1, FMR1, AKAP17A, SNED1, RPRD1B, CMTR2, FAM162B, TMEM167B, TRUB1, KDM3B, CHD1L, TNFRSF10A, SFMBT2, GM2A, AP1G1, PPM1D

Column: pcbi.1010761.s009.xlsx-Endo_GEMs-V2536
Genes (25): PDGFA, ANXA1, FAS, EML2, MAML1, TTC31, LIMD1, PTAR1, BMAL1, SPOCK2, IGFBP4, FBXO3, SLK, HIPK3, ZKSCAN1, ARID1A, CES2, SNX27, RAB3GAP1, STAU2, FBXL20, RDH13, ID3, EDEM1, ITPR1

Column: pcbi.1010761.s009.xlsx-Endo_GEMs-V2537
Genes (26): SERINC5, USP19, PPP6R2, CRABP2, ZHX3, MSC, LRRC27, SPRR2A, NR5A2, ZCCHC8, UBR5, TMEM260, DCP2, SNAI1, SLC25A20, RECQL, TM4SF18, ADM5, WDR82, AREG, EFEMP1, ZFYVE28, TCFL5, STK38, HMGCR, RAD54L2

Column: pcbi.1010761.s009.xlsx-Endo_GEMs-V2538
Genes (28): ZNF274, SYNJ2BP, AP3M1, NEIL1, TNFRSF21, OTUD5, METTL17, TIFA, RUBCN, ZNF587, YTHDF1, LGALS7, LRP2BP, ZNF780A, LPIN2, ZFYVE27, NRROS, FES, AHI1, ANKHD1, ZNF200, TUBGCP2, CFAP20, P4HA1, TMEM140, CTSB, STAG1, FSTL1

Column: pcbi.1010761.s009.xlsx-Endo_GEMs-V2539
Genes (25): PRSS23, ADNP2, CEP250, EPS15L1, RHOU, CUL2, ACYP2, NTHL1, TUBA1A, IL36G, STK38, GIMAP7, YJU2B, RNF41, KIFC2, SLC17A5, DHX58, SNX9, MED13L, DOCK9, MICB, CSGALNACT1, CEBPD, CFH, SIGLEC7

Column: pcbi.1010761.s009.xlsx-Endo_GEMs-V2540
Genes (24): SGTB, TOP3B, OTUD7B, C21orf91, RAF1, CLN3, MARCKSL1, SNX14, ZNF721, MAPKAPK2, CTSL, TBC1D20, RNF122, PDGFA, OPN3, C2orf76, STMN1, CBLL1, ZNRF2, ERN1, COX7A1, SH3BP2, ZNF626, ANXA1

Column: pcbi.1010761.s009.xlsx-Endo_GEMs-V2541
Genes (27): UBR4, BRAF, RAD17, SFMBT2, PDGFD, IFITM10, RPS6KC1, SNIP1, SLC49A3, SMAD9, ZNF395, RNF4, EPAS1, CCNK, EVI5, ZNF211, TOP2B, MOSPD2, KIAA0040, EXOC6, ABHD14A, RPTOR, TGFBRAP1, PUM2, GJA4, TMEM167B, ZNF684

Column: pcbi.1010761.s009.xlsx-Endo_GEMs-V2542
Genes (29): SPAG9, EMCN, ACLY, ZNF441, PCMTD2, RUFY1, CAV1, POLG, BBS2, IQSEC1, SEC24A, SYNPO, KLHL25, NOTCH1, TAB2, APP, FBLN2, CCDC146, CCP110, KLHL28, RUNX1, ZNF571, DPY19L3, FOSL2, IRAG2, POGK, LIN37, ST6GAL1, ZNF263

Column: pcbi.1010761.s009.xlsx-Endo_GEMs-V2543
Genes (25): GMCL1, FBXO21, SUPT6H, SLC36A4, RAB13, SCAI, RASSF7, SELENOM, DYRK1B, SERTAD3, EDEM3, TRPV2, TMUB2, ARMCX3, PREPL, NOMO3, PARP4, SAP30, MAP4K5, ARRDC2, ETV2, NFIL3, ARAP3, GSE1, TGFBRAP1

Column: pcbi.1010761.s009.xlsx-Endo_GEMs-V2544
Genes (27): DYRK2, SNN, H2BC5, GALNT11, MLYCD, NMT2, CCDC191, ZMYND8, SWSAP1, FBXO3, SYNC, CP, LAMP3, HDAC10, C1orf21, PEX1, ORAI2, TMEM107, PDE4D, GABBR1, BRWD3, ATE1, ZNF134, TNFRSF1B, SLFN12, KLF2, BROX

Column: pcbi.1010761.s009.xlsx-Endo_GEMs-V2545
Genes (21): USP28, ZC3H12A, STMN3, ROBO4, MTMR3, ING5, VCAN, EIF5AL1, DBF4, DYRK2, KDR, ZNF280D, DLL4, SPAST, MGRN1, MBD3, ZNF761, ZNF669, ATXN7L2, C2orf69, PHKG1

Column: pcbi.1010761.s009.xlsx-Endo_GEMs-V2546
Genes (25): SYCE1L, TOP3B, SLC2A3, RAB33A, MED23, SYNGAP1, CUL4A, MTERF1, CD9, NOL9, GNAO1, ZCCHC7, TRAF5, TECPR1, TIPE1, FBXO28, MDM4, APOL2, RNF214, STAB1, C5AR2, KRT8, NCK2, G2E3, PEX39

Column: pcbi.1010761.s009.xlsx-Endo_GEMs-V2547
Genes (28): ALDH1A1, NNMT, SH2B1, ZNF91, AP4S1, ETS2, STMN1, CIITA, NFIB, ZNF143, WASHC2C, ZNF571, ZNF276, FBXO21, RPL3, ARSG, HEATR1, TLR4, SCT, TCEAL9, RPS29, DENND1A, KLF12, STK36, SMARCC2, CFL2, CTSD, TPM2

Column: pcbi.1010761.s009.xlsx-Endo_GEMs-V2548
Genes (27): FANCA, ENGASE, ACLY, SRGAP2C, ARB2A, RFTN1, RRAS2, RGS16, AFF1, RASSF3, CMC1, TNRC18, PRPF3, CSTB, GNLY, PTP4A3, FAM13A, TMEM41B, ZSCAN9, TMEM60, B3GAT2, ASF1A, ECE1, DCAF15, MXRA8, TCF7L2, UBXN2A

Column: pcbi.1010761.s009.xlsx-Endo_GEMs-V2549
Genes (26): PLPPR2, TOGARAM1, WDR5B, GATA3, HDIP1, ANKS3, TUT1, FBRS, RAD1, SEC23IP, ZNF500, ZDHHC21, EPG5, GAPDH, VEGFA, RSAD2, TCF4, ABI3, SLC40A1, ZNF292, ETV3, ACER3, GAPVD1, ARHGEF2, ANKHD1, RBM15

Column: pcbi.1010761.s009.xlsx-Endo_GEMs-V2550
Genes (25): CALCOCO1, MIDEAS, RPTOR, KANSL2, BGN, PIEZO1, PCED1A, BOLA2B, KLF4, TLE1, PDE4DIP, GABARAPL1, SRRT, ZNF606, TACSTD2, KLRC2, CALD1, IGF2R, LAMC1, NGDN, GABPA, ARHGAP35, C2CD4B, GAS6, SLC7A5

Column: pcbi.1010761.s009.xlsx-Endo_GEMs-V2551
Genes (24): OTULIN, CARD11, PPIP5K2, ZNF875, TARBP1, ID3, MYD88, RIC8B, LYSMD3, SMAD4, LRBA, PTPRE, RAB1B, HNRNPLL, IL6ST, UNC119, POC5, KLHL2, RNF6, LRRC27, D2HGDH, SSH1, ZBTB40, XRRA1

Column: pcbi.1010761.s009.xlsx-Endo_GEMs-V2552
Genes (29): ZNF143, KPNA6, ADAT2, RASGEF1B, ZBTB24, HS3ST1, CD93, R3HCC1L, ZNF75D, ZNF736, NOP9, CUL5, SIPA1L1, S1PR1, PTPRB, MLLT6, RSAD1, SRGAP2, SLCO3A1, NSF, PPFIA1, MTA2, SLC15A4, RBM12, TAF13, ATOSB, CAPN12, SOCS2, FCGR2A

Column: pcbi.1010761.s009.xlsx-Endo_GEMs-V2553
Genes (26): DEPDC5, INSR, PDLIM1, MBD5, RNF220, ZNF92, KLF11, AHNAK2, GTF2B, RUFY2, WHRN, SIDT2, SEL1L, ZNF451, ZNF2, ZKSCAN3, NDRG1, ARAP1, N4BP3, ADAMTS2, TSC1, KRT16, ZNF256, EDEM1, ERCC5, KRIT1

Column: pcbi.1010761.s009.xlsx-Endo_GEMs-V2554
Genes (27): GTPBP10, RPS6KA3, PLCL1, VCPKMT, RAB11FIP2, PURA, RECQL, DPYD, CCPG1, HEPHL1, RIF1, DUSP18, ABHD17A, HPS4, IL12RB1, MEF2D, GTF2H2C, NUP160, CAPS, CPNE5, FAAP100, CCDC14, CCL21, DYRK2, EEIG2, DENND6A, F8

Column: pcbi.1010761.s009.xlsx-Endo_GEMs-V2555
Genes (26): EMILIN2, GCNT2, NFATC2, TMEM181, ENG, NADSYN1, HELB, TFCP2, ZNF615, RMND5A, C2orf69, ULK4, OSBPL5, CRCT1, TOP2B, SPATA33, IST1, NPIPA1, SUCO, SCN3B, SIN3A, PGAP1, ZNF431, TTC13, RAP1GAP2, CDADC1

Column: pcbi.1010761.s009.xlsx-Endo_GEMs-V2556
Genes (27): RAMP2, PDGFB, CENPC, COG3, STAT2, SCAPER, PI4KB, PBRM1, TMEM63A, ANGPTL4, VPS52, BROX, LCOR, HERC3, IGLL5, USP22, ZEB1, ATOSB, DDX10, AQR, NECTIN2, ATXN1L, AP5M1, GAS6, TTC21A, PATL1, RCBTB2

Column: pcbi.1010761.s009.xlsx-Endo_GEMs-V2557
Genes (27): TRIM52, DGKE, ACAP3, MTO1, RECK, EXOC1, PLEKHA2, SNRNP48, ABHD10, SUPV3L1, ICOSLG, FBXO44, MFGE8, ELL, SMARCC2, PDLIM1, C3orf38, TRIM46, TNFRSF9, SOD2, BCL9L, VCPIP1, GNG11, BNIP3L, IGSF8, LSM14B, ALKBH6

Column: pcbi.1010761.s009.xlsx-Endo_GEMs-V2558
Genes (28): HSP90AA1, TRAF1, MPHOSPH9, FYCO1, RAPGEF1, DENND10, SMOX, PYGO2, POLR3E, SPRR2F, KIAA0319L, PRSS23, ARHGEF11, HELQ, ACSS1, TLR1, CCNB1, NPDC1, EIF3C, CXCL16, ITGA4, TLE3, PIBF1, SCYL3, REV3L, DUSP23, ZNF274, HDDC3

Column: pcbi.1010761.s009.xlsx-Endo_GEMs-V2559
Genes (26): CNOT10, ZSWIM1, THAP5, PIK3C2B, ARHGAP26, FUT8, SETD2, ARPIN, MPP1, CCL4, ATF2, PECAM1, SOX18, LAPTM4A, SIK3, MT1X, STAM2, SGPP1, MED13, PIK3R1, BRPF3, RANBP10, PRR12, EPHX2, SLFN13, PCYT2
